Paper: PMC5772172 (part 2 of 5)
Source: Rummagene, which extracts columns of genes from supplementary tables. Genes are given as human symbols even where the study used another organism, and not in the table's order.

Column: mmc6.xlsx-B_Fig_5F-Gene_Symbol
Genes (2483): A2M, AARS1, AASS, ABCA2, ABCA5, ABCA9, ABCB4, ABCB6, ABCB9, ABCC3, ABCC6, ABCD2, ABCF3, ABCG2, ABHD4, ABITRAM, ABL2, ABRAXAS1, ABTB3, ACAA2, ACACA, ACCS, ACER2, ACOT11, ACOT7, ACOX2, ACP3, ACRBP, ACSF2, ACSM1, ACSM3, ACSS1, ACTMAP, ACTN1, ACVR1B, ACVR2A, ACVR2B, ADA, ADA2, ADAM12, ADAM15, ADAM19, ADAM28, ADAM8, ADAMDEC1, ADAMTS10, ADAMTS14, ADAMTS6, ADAP1, ADARB1, ADCY3, ADCY6, ADD2, ADGRA2, ADGRB1, ADGRD1, ADGRE1, ADGRE3, ADGRE5, ADGRG5, ADM2, ADO, ADORA2B, ADORA3, ADRB2, ADRB3, ADTRP, AFAP1, AFAP1L1, AFDN, AGAP2, AGFG2, AGPAT1, AGRN, AGTPBP1, AGTRAP, AHDC1, AHNAK2, AIF1, AIM2, AK4, AK8, AKAP12, AKAP5, AKIRIN1, AKR1B1, AKR1C3, AKT3, ALCAM, ALDH1A1, ALDH1A2, ALDH1A3, ALDH1L2, ALDH2, ALDH3B1, ALDH5A1, ALG6, ALK, ALKBH8, ALOX15B, ALOX5, ALOX5AP, ALPK3, AMDHD1, AMPD3, ANG, ANKAR, ANKLE1, ANKRD13B, ANKRD18A, ANKRD20A1, ANKRD22, ANKRD28, ANKRD33B, ANKRD35, ANKRD37, ANKRD50, ANKRD55, ANKS6, ANLN, ANO5, ANO9, ANOS1, ANP32E, ANXA1, ANXA11, ANXA4, ANXA6, AOAH, AOC1, AP1S1, AP1S2, AP1S3, AP2M1, APAF1, APBB1IP, APMAP, APOBEC3A, APOBEC3B, APOD, APOL2, APOL3, APP, AR, ARAP2, ARFGEF3, ARHGAP10, ARHGAP19, ARHGAP21, ARHGAP22, ARHGAP23, ARHGAP24, ARHGAP27, ARHGAP32, ARHGAP5, ARHGAP6, ARHGEF10L, ARHGEF12, ARHGEF15, ARHGEF17, ARHGEF40, ARID3B, ARL10, ARL4A, ARL4C, ARL6IP1, ARMC9, ARMH1, ARPIN, ARRDC4, ARV1, ASB6, ASF1B, ASGR1, ASGR2, ASNS, ASPHD1, ASPM, ASPNAT, ASRGL1, ASS1, ATAD2, ATAD5, ATF3, ATF5, ATG16L2, ATG7, ATIC, ATL1, ATP13A2, ATP1B2, ATP2A3, ATP2B1, ATP2B4, ATP6V0A2, ATP6V0D2, ATP6V1H, ATP7B, ATP8A1, ATP8B1, ATP8B4, ATR, ATXN1, AUH, AVIL, AXL, AZI2, AZU1, B3GALNT1, B3GLCT, B3GNT7, B3GNT8, B3GNT9, B4GALT2, B4GALT4, BACE1, BACE2, BANK1, BAP1, BATF3, BBLN, BBS9, BCAR1, BCAR3, BCKDK, BCL2A1, BCL2L14, BCL3, BCL7A, BCL9L, BEAN1, BEST1, BEX4, BICDL1, BIN1, BIN2, BIRC3, BIRC5, BIVM, BLM, BLNK, BLTP2, BMAL1, BMAL2, BMERB1, BMF, BMI1, BMPR1A, BNC2, BNIP3, BOK, BOLA3, BORCS5, BPNT1, BRCA1, BRPF3, BST1, BTBD2, BTG1, BTG2, BTRC, BUB1, BUB1B, BZW2, C14orf93, C17orf100, C17orf58, C19orf38, C19orf47, C1QB, C1RL, C1orf115, C1orf122, C1orf54, C2CD2, C3, C3AR1, C3orf18, C5, C5AR1, C5AR2, C5orf15, C7orf57, C9orf40, C9orf72, CA11, CA13, CA5B, CAB39L, CACNA1G, CACNA2D3, CACNB1, CACNB3, CACNB4, CALCR, CALCRL, CAMK1D, CAMK2D, CAPG, CAPN11, CAPN2, CARD11, CARD16, CARD19, CARD9, CARM1, CARMIL1, CARMIL3, CASP1, CASP10, CASP4, CASP7, CASTOR1, CASZ1, CAVIN1, CBR3, CBS, CC2D2A, CCDC106, CCDC138, CCDC14, CCDC144A, CCDC149, CCDC159, CCDC170, CCDC71L, CCDC78, CCDC88C, CCDC97, CCHCR1, CCL13, CCL17, CCL2, CCL22, CCL5, CCNA1, CCND1, CCND2, CCND3, CCNE1, CCNG2, CCNH, CCR2, CCR6, CCR7, CCSAP, CCSER1, CD101, CD109, CD14, CD163, CD163L1, CD1A, CD1C, CD1D, CD1E, CD2, CD200, CD200R1, CD209, CD226, CD244, CD274, CD276, CD28, CD2AP, CD300A, CD300C, CD300E, CD300LF, CD302, CD320, CD33, CD36, CD37, CD40, CD48, CD52, CD55, CD68, CD69, CD72, CD79A, CD79B, CD80, CD81, CD82, CD83, CD86, CDC42BPA, CDC42BPB, CDC42EP3, CDC7, CDCA7L, CDCP1, CDH2, CDH5, CDIN1, CDK1, CDK14, CDK2AP1, CDK5, CDK5R1, CDK5RAP2, CDKL1, CDKN1A, CDKN2C, CDKN2D, CDS2, CEACAM21, CEACAM4, CEACAM8, CEBPB, CEBPD, CEBPE, CELSR2, CELSR3, CEMIP2, CENPE, CENPF, CENPM, CENPN, CEP112, CEP152, CEP162, CEP55, CERCAM, CERT1, CES1, CFAP251, CFAP44, CFB, CFD, CFH, CFP, CHD3, CHIC1, CHML, CHPF, CHPT1, CHRND, CHRNG, CHST13, CHST3, CHST7, CIART, CIBAR1, CIDEB, CIMAP1B, CIROZ, CISD3, CIT, CKAP4, CKB, CKLF, CKS1B, CLCN2, CLDN12, CLDN16, CLDN7, CLEC12A, CLEC12B, CLEC19A, CLEC2B, CLEC3B, CLEC4D, CLEC4E, CLEC4G, CLEC5A, CLEC6A, CLIC2, CLIP2, CLMN, CLN6, CLSTN1, CLTCL1, CLU, CMC2, CMKLR1, CMPK2, CMTM8, CMYA5, CNIH3, CNNM3, CNOT12, CNPY3, CNTNAP1, CNTRL, COBL, COL18A1, COL23A1, COL26A1, COL5A3, COL6A1, COL8A2, COL9A2, COLEC12, COPS7B, COPZ2, COQ10A, COQ2, CORO1A, CPAMD8, CPEB1, CPEB2, CPED1, CPNE2, CPNE8, CPVL, CRACD, CRACR2A, CRB2, CREB3L2, CREBL2, CRELD2, CRIM1, CRISPLD2, CRLF3, CRTAM, CRTAP, CRTC3, CRYBB1, CRYL1, CRYZ, CSF1, CSF1R, CSF3R, CSGALNACT1, CSMD1, CSNK1E, CST7, CTBS, CTPS1, CTSB, CTSD, CTSH, CTSK, CTSS, CTSZ, CTTN, CTTNBP2, CUBN, CX3CL1, CX3CR1, CXCL1, CXCL10, CXCL13, CXCL16, CXCL2, CXCL3, CXCL5, CXCL8, CXCR2, CXCR4, CYB5A, CYBB, CYP19A1, CYP1B1, CYP27A1, CYP27B1, CYP2U1, CYP3A5, CYP51A1, CYRIA, CYSLTR1, CYSLTR2, CYTH3, CYTIP, CYTL1, DAAM1, DACT1, DAPK1, DAZAP2, DBNDD2, DCAF12, DCAF6, DCHS1, DCLK3, DCPH1, DCSTAMP, DCUN1D2, DDB2, DDHD1, DDIAS, DDO, DDR1, DDX59, DDX60, DDX60L, DEF6, DELE1, DENND11, DENND3, DENND4A, DENND4C, DENND5B, DEPP1, DESI1, DGKD, DGKG, DHCR7, DHODH, DHRS11, DHRS4, DHRS4L2, DHX58, DIP2C, DIPK1A, DIRAS1, DISC1, DISP1, DLC1, DLEU7, DLG5, DLGAP5, DMPK, DMXL1, DMXL2, DNAH1, DNAH3, DNAJA4, DNAJC12, DNAJC17, DNASE1L3, DNASE2, DNPEP, DOCK1, DOCK3, DOCK6, DOCK7, DOK3, DOK6, DPEP2, DPH6, DPP9, DPYD, DPYSL3, DRAM1, DRC8, DSC2, DTNA, DTNB, DTWD2, DTX4, DUOX1, DUOX2, DUOXA1, DUSP10, DUSP14, DUSP16, DUSP3, DUSP4, DUSP5, DUSP6, DYNC2H1, DYSF, DZIP1L, EAF1, EAF2, ECE1, ECE2, ECHDC1, ECM1, EDEM2, EEA1, EEIG1, EEPD1, EFHC1, EFNB1, EGLN3, EGR2, EHD1, EHD3, EHF, EIF2AK2, EIF4E2, EIF6, ELAVL4, ELK3, ELP1, EMB, EMP1, EMP3, ENAH, ENO2, ENO3, ENOSF1, ENPP4, EPB41, EPB41L2, EPB41L3, EPB41L5, EPHB2, EPN2, EPOP, EPS15, EPS8, EPS8L2, EPSTI1, ERCC6, EREG, ERG28, ERI1, ERICH3, ERMAP, ERO1A, ERP27, ERRFI1, ESAM, ESPNL, ESR1, ETHE1, ETS1, ETS2, ETV3, EVA1B, EVL, EXO1, EZH2, F2RL1, F5, FA2H, FAAH, FABP3, FABP5, FADS1, FADS2, FADS3, FAH, FAM107B, FAM110B, FAM114A1, FAM117B, FAM124A, FAM131A, FAM13A, FAM161B, FAM20A, FAM20C, FAM222A, FANCB, FANCI, FARP1, FASN, FBN2, FBXL5, FBXO16, FBXO27, FBXO32, FCAR, FCER1G, FCER2, FCGBP, FCGR1A, FCGR2A, FCGR2B, FCGR2C, FCGRT, FCHO1, FCN1, FCRL6, FDFT1, FDPS, FDX2, FECH, FEM1C, FERMT1, FERMT2, FFAR2, FFAR4, FGD3, FGD5, FGF11, FGFR1, FGFRL1, FHIP1B, FHL1, FHOD1, FILIP1L, FLNA, FLNB, FLOT1, FLVCR2, FMN1, FMNL2, FMO4, FMO5, FNBP1L, FNIP2, FOLR2, FOLR3, FOSL2, FOXD2, FOXD4, FOXK1, FOXM1, FOXO1, FOXO3B, FOXO4, FOXQ1, FOXRED2, FPR1, FPR2, FRAT1, FRAT2, FRMD3, FRMD4A, FRY, FSCN1, FST, FUCA1, FURIN, FUT7, FUT8, FXYD6, FYB1, FYCO1, FZD1, FZD2, FZD3, FZD7, G6PD, GAB1, GAB3, GABBR1, GABPB1, GABPB2, GADD45A, GAL, GALC, GALE, GALM, GALNT10, GALNT12, GALNT18, GALNT3, GAPT, GARNL3, GARRE1, GASK1A, GASK1B, GATA3, GATM, GBGT1, GBP5, GCA, GCC2, GCH1, GCLM, GCNT1, GCNT2, GCOM1, GCSH, GDPD5, GFI1, GFOD1, GFPT1, GGACT, GGH, GGT1, GGT5, GIMAP1, GIMAP1-GIMAP5, GIMAP4, GIMAP6, GIMAP7, GIMAP8, GIPC3, GIPR, GIT1, GJB2, GJD3, GLDN, GLI2, GLI3, GLI4, GLIS2, GLMP, GLRX, GLRX3, GLT1D1, GLUL, GM2A, GNG2, GNPTAB, GOLGA8A, GOLGA8B, GPAT2, GPBAR1, GPC1, GPC4, GPCPD1, GPD1L, GPN3, GPNMB, GPR108, GPR137B, GPR141, GPR146, GPR155, GPR157, GPR161, GPR162, GPR17, GPR20, GPR34, GPR65, GPR68, GPR82, GPR84, GPR85, GPR88, GPRC5B, GPSM2, GPSM3, GPT, GPT2, GPX3, GPX8, GRAMD1A, GRAMD1B, GRAMD4, GRIN3A, GRIP1, GRIPAP1, GRK3, GRK5, GRN, GRSF1, GSDME, GSE1, GSTM2, GSTZ1, GTF2IRD2, GTF2IRD2B, GTSE1, GUCA1A, GYPC, H2AC6, H2BC5, H6PD, HACD1, HACD4, HACE1, HAGH, HAGHL, HAL, HAMP, HAS3, HAUS5, HAVCR2, HDAC4, HDAC9, HDDC2, HEATR6, HEG1, HELB, HENMT1, HERC5, HERC6, HES6, HFE, HGF, HHLA2, HIGD1A, HIVEP1, HIVEP2, HLA-DMA, HLA-DMB, HLA-DOA, HLA-DOB, HLA-DPB1, HLA-DQA1, HLA-DQA2, HLA-DQB1, HLA-DRA, HLA-DRB1, HLX, HMG20B, HMGB2, HMGCR, HMGN2, HMGN3, HMMR, HMOX2, HOMER1, HOMER2, HOMER3, HOXB2, HPGD, HPS5, HPSE, HR, HRH1, HS3ST1, HSBP1L1, HSD17B14, HSH2D, HSP90AB1, HSPA1A, HSPBAP1, HSPD1, HSPG2, HSPH1, HTR7, HTRA4, HVCN1, HYAL3, IARS1, ICAM2, ID2, ID3, IDO1, IER3, IER5L, IFFO2, IFI27L2, IFI35, IFI44, IFI44L, IFI6, IFIT1, IFIT2, IFIT3, IFITM1, IFITM2, IFITM3, IFNGR2, IFNLR1, IFT122, IFT172, IFT88, IGF1, IGF2BP2, IGF2R, IGFBP7, IGSF3, IKBKE, IL10RB, IL11RA, IL13RA1, IL17RA, IL17REL, IL18, IL18R1, IL1A, IL1B, IL1R1, IL1R2, IL1RAP, IL1RN, IL22RA2, IL36R, IL4I1, IL6ST, IL7R, IMPA2, INAFM2, INAVA, INF2, ING3, INHBA, INKA2, INPP5B, INSIG2, INSR, INTS3, IPMK, IPO8, IQCJ-SCHIP1, IQCK, IQGAP2, IRAK2, IRAK3, IRF4, IRF7, IRF8, IRS2, ISCU, ISG15, ISOC1, ISOC2, ISYNA1, ITGA11, ITGA2, ITGAE, ITGAL, ITGAM, ITGAX, ITGB1, ITGB1BP1, ITGB7, ITGB8, ITIH4, ITM2B, ITM2C, ITPK1, ITPKB, ITPKC, ITPR1, ITPR2, ITPR3, ITPRIPL1, ITPRIPL2, JADE1, JADE2, JAG1, JAG2, JAKMIP2, JAML, JAZF1, JDP2, JMJD1C, JMJD7, JPH4, JPT1, JUN, JUP, KANK1, KANK2, KATNAL1, KCNA3, KCNC4, KCNE3, KCNJ15, KCNJ2, KCNMA1, KCNMB1, KCNMB3, KCTD12, KCTD17, KCTD7, KDM5B, KDM6B, KHK, KIAA0513, KIAA1328, KIAA1671, KIF11, KIF14, KIF15, KIF17, KIF18B, KIF20A, KIF20B, KIF21B, KIF23, KIF27, KIF2A, KIF9, KIFC2, KIFC3, KL, KLC2, KLF10, KLF12, KLF13, KLF2, KLF5, KLF7, KLF8, KLF9, KLHDC7B, KLHDC8B, KLHL25, KLHL27, KLHL3, KMO, KNL1, KRABD3, KRABD4, KREMEN1, KRI1, KRT17, KSR1, KTN1, L3MBTL4, LACC1, LAIR1, LAMB1, LAMC1, LAMP3, LAPTM4B, LAYN, LCLAT1, LCP2, LDAF1, LDHA, LDHD, LDLRAD3, LDLRAD4, LFNG, LGALS1, LGALS12, LGALS8, LGALSL, LGR4, LHFPL6, LHPP, LILRA1, LILRA3, LILRA4, LILRA5, LILRA6, LILRB1, LILRB2, LILRB3, LILRB4, LIMA1, LIMK1, LIMK2, LIMS1, LIMS3, LINGO3, LIPT1, LMBR1L, LMF1, LMNB1, LMTK1, LOC728392, LONP1, LONRF2, LOXHD1, LPAR1, LPAR6, LRFN3, LRFN4, LRIF1, LRIG1, LRP12, LRPAP1, LRRC1, LRRC20, LRRC25, LRRC61, LRRC8A, LRRC8B, LRRCC1, LRRK1, LRRK2, LRRN2, LSP1, LST1, LTA4H, LTB, LTBP2, LTV1, LUZP1, LY75, LY75-CD302, LY86, LY9, LYPD3, LYPLAL1, LYSMD2, LYSMD3, LYZ, MACROD2, MACROH2A1, MACROH2A2, MAFA, MAFF, MAGED2, MAGEF1, MAGEH1, MAML3, MAMLD1, MAN1A1, MAN1C1, MAOA, MAP1A, MAP2K6, MAP3K1, MAP3K13, MAP3K14, MAPDA, MAPK11, MAPK3, MAPRE2, MARCKS, MARCKSL1, MARCO, MAT2B, MATK, MB21D2, MBNL3, MBOAT1, MBOAT2, MBOAT7, MC1R, MCEMP1, MCM10, MCM4, MCOLN2, MCTP1, MCTP2, MCUB, MCUR1, MDM4, ME1, MEAF6, MED20, MED31, MEF2C, MEFV, MEGF6, MEGF9, MEI1, MEIKIN, MELTF, MERTK, METAP1D, METRN, METTL18, METTL9, MEX3B, MEX3C, MFSD12, MFSD6, MGAM, MGAT3, MGST2, MICAL3, MICALL1, MICALL2, MID2, MIPEP, MKI67, MLC1, MLKL, MLLT3, MLXIPL, MMAB, MMD, MMP12, MMP17, MMP2, MN1, MNDA, MOB3B, MORN2, MOSPD1, MPEG1, MPHOSPH6, MPP1, MPP3, MPP7, MPZL2, MRC2, MREG, MRNIP, MROH7, MRTFA, MRTFB, MS4A14, MS4A6A, MS4A7, MSANTD3, MSANTD3-TMEFF1, MSC, MSRB2, MT1E, MTCL1, MTF1, MTFP1, MTHFD1L, MTHFD2, MTHFS, MTMR3, MTRR, MTSS1, MTURN, MTUS1, MUC1, MUCL1, MUSTN1, MVK, MX1, MX2, MXD1, MXRA8, MYB, MYBL1, MYBL2, MYCBP2, MYD88, MYEF2, MYL9, MYLIP, MYO10, MYO15B, MYO1A, MYO1B, MYO1C, MYO1D, MYO1E, MYO7A, MYOM2, MYORG, MYZAP, N4BP2L1, NAA25, NAA40, NAB2, NABP1, NAGK, NAMPT, NASP, NBEAL2, NBPF10, NBPF14, NBPF15, NBPF3, NBPF8, NBPF9, NCAM1, NCAPG2, NCAPH, NCCRP1, NCF1, NCF4, NCKAP1, NCOA2, NCOA4, NCS1, NDFIP2, NDP, NDRG2, NDST2, NDUFAF4, NECTIN1, NECTIN2, NEDD4, NEDD9, NEGR1, NEIL2, NEK4, NEMP1, NES, NET1, NETO2, NEU3, NEURL1, NEXN, NFAM1, NFATC2, NFIL3, NFKBIZ, NHERF1, NHLRC3, NHS, NHSL2, NHSL3, NIBAN2, NID1, NINJ1, NINJ2, NIPA1, NIPAL1, NKIRAS1, NLK, NLN, NLRP1, NLRP12, NLRP3, NMD3, NME7, NME8, NMNAT3, NMT2, NOD1, NOD2, NOL12, NOL4L, NOPCHAP1, NOTCH2, NPEPPS, NPL, NPR1, NR2F6, NR4A3, NRCAM, NREP, NRIP1, NRIP3, NRP2, NRSN2, NT5C3B, NT5DC3, NTAN1, NTN1, NUB1, NUCB2, NUDT1, NUDT15, NUDT17, NUDT7, NUF2, NUFIP1, NUP210, NUPR1, NUSAP1, NXPE3, NXPH3, OAS2, OAS3, OASL, OBSCN, OCLN, OCSTAMP, OLFM1, OLFML2A, OLFML2B, OLIG1, OLR1, OMA1, OPHN1, OPTN, OR8G5, OSBPL10, OSBPL9, OTUB2, OTUD7B, OXER1, P2RX1, P2RX4, P2RX5, P2RY1, P2RY13, P2RY14, P2RY2, P2RY6, P2RY8, P4HA1, P4HA2, PACS1, PACS2, PADI2, PADI4, PAG1, PAIP2B, PALD1, PALM2AKAP2, PANX2, PAOX, PAPLN, PAPSS2, PAQR7, PARD6A, PARL, PARM1, PARP15, PARP3, PARVG, PATL2, PATZ1, PC, PCBD1, PCBP4, PCDH12, PCGF2, PCLAF, PCM1, PCNX1, PCSK5, PCTP, PCYT2, PDCD1LG2, PDCD4, PDE4B, PDE4D, PDE4DIP, PDE6G, PDGFA, PDGFB, PDIA5, PDK4, PDLIM4, PDLIM7, PDP2, PDSS1, PEAK3, PEG3, PELI2, PELP1, PEMT, PER2, PEX2, PFKFB2, PFKFB3, PFKL, PFKP, PGA3, PGA4, PGA5, PGAM2, PGAP3, PGBD5, PGD, PGGHG, PGM1, PHETA1, PHF13, PHGDH, PHLDA1, PHLDA3, PHLDB3, PHLPP2, PHOSPHO1, PHYKPL, PI4KB, PIAS3, PICALM, PID1, PIGA, PIGM, PIK3CD, PIK3R1, PILRA, PIM1, PIM2, PIM3, PIP5KL1, PITPNA, PITPNM3, PITRM1, PKD2, PKIA, PKIB, PLA2G4A, PLA2G5, PLAAT4, PLAC8, PLAGL1, PLB1, PLBD1, PLBD2, PLCB1, PLCG1, PLCH1, PLCL2, PLD1, PLEKHA1, PLEKHA5, PLEKHA6, PLEKHA7, PLEKHA8, PLEKHG3, PLEKHG5, PLEKHM1, PLEKHN1, PLPP1, PLPPR2, PLSCR1, PLXNA2, PLXNA3, PLXNB1, PLXNC1, PMP22, PNKD, PNMA1, PNOC, PNPLA3, POC1A, PODNL1, PODXL, POGLUT1, POLD1, POLI, POLQ, POLR1G, POP1, PORCN, POU2F2, POU6F1, PPFIBP1, PPIC, PPIF, PPIL3, PPM1H, PPM1L, PPM1M, PPME1, PPP1R13B, PPP1R13L, PPP1R14B, PPP1R16A, PPP1R16B, PPP1R26, PPP1R3B, PPP1R3F, PPP2R2B, PPP2R3A, PRAF2, PRAM1, PRC1, PRDX2, PRIM1, PRKAR1B, PRKCB, PRKCE, PRKCH, PRKD3, PRLR, PRMT2IP, PRMT7, PROCR, PROK2, PROS1, PROX2, PRPS1, PRRT3, PRSS36, PRUNE2, PRX, PSAT1, PSEN2, PSMB5, PSME2, PSPH, PSRC1, PSTPIP2, PTAFR, PTGER2, PTGER3, PTGES3L, PTGFRN, PTGS1, PTGS2, PTK2, PTK2B, PTK6, PTMS, PTPN22, PTPN7, PTPRN2, PTPRO, PTTG1, PTX3, PUDP, PURB, PUS10, PUS7L, PXMP2, PXYLP1, PYCR1, QPRT, QRICH2, QSOX1, QTMAN, RAB11FIP5, RAB15, RAB27A, RAB30, RAB32, RAB33A, RAB37, RAB38, RAB3D, RAB44, RABEPK, RABGAP1, RAD51AP1, RALGAPA2, RAMP1, RAP1GAP, RAP1GDS1, RAP2B, RAPGEF2, RAPGEF3, RARA, RASA3, RASAL2, RASAL3, RASGEF1A, RASGEF1B, RASGRP1, RASGRP2, RASGRP3, RASGRP4, RASSF7, RB1, RBBP8, RBFOX2, RBMS2, RBP1, RBP7, RCAN1, RCBTB2, RCC2, RCN1, RCN3, RCSD1, REC8, RECK, RECQL4, RELL2, REPIN1, RESF1, RETN, RFC3, RFLNB, RFTN1, RGCC, RGL2, RGMB, RGPD5, RGS1, RGS18, RHBDF1, RHOC, RHOF, RHOU, RHPN1, RILPL1, RILPL2, RIN2, RIPOR2, RMI2, RNASE2, RNASE4, RNF144A, RNF170, RNF175, RNF19A, RNF207, RNLS, RORA, RPGR, RPGRIP1, RPS6KA1, RPS6KA5, RPS6KL1, RRM2, RRP12, RRP1B, RRS1, RSAD2, RSKR, RTKN, RTL8B, RTN1, RTN4R, RUBCN, RUFY3, RUNX2, RWDD2B, RXFP1, S100A12, S100A13, S100A16, S100A5, S100A8, S100A9, S100Z, SACK1G, SACK1H, SACS, SAMD10, SAMD4A, SAMD9, SAMHD1, SAMTOR, SAP25, SARDH, SAT1, SAYSD1, SCAMP5, SCAPER, SCARF1, SCARF2, SCCPDH, SCD, SCD5, SCHIP1, SCIMP, SCN11A, SCN4B, SCN7A, SCN9A, SCPEP1, SCRN1, SDC2, SDK1, SDSL, SEC14L2, SEC14L5, SEC22B, SECTM1, SEL1L3, SELENON, SELL, SEMA3C, SEMA4A, SEMA4B, SEMA4C, SEMA4D, SEMA6B, SEMA7A, SEPHS1, SERPINA1, SERPINB2, SERPINB8, SERPINB9, SERPINE1, SERPING1, SERPINH1, SEZ6L, SFMBT2, SFR1, SFT2D2, SGCB, SGK1, SGMS1, SGMS2, SGO2, SGPL1, SH3BGRL3, SH3BP2, SH3BP5, SH3PXD2A, SH3PXD2B, SH3RF3, SHB, SHE, SHKBP1, SHLD1, SHMT1, SHMT2, SHROOM3, SIAE, SIDT1, SIGLEC1, SIGLEC10, SIGLEC11, SIGLEC16, SIK3, SINHCAF, SIRAL2, SIRPB1, SIRPB2, SIRPD, SKIL, SLAMF7, SLC11A1, SLC15A2, SLC16A5, SLC16A7, SLC17A9, SLC18A2, SLC18B1, SLC1A2, SLC1A3, SLC20A1, SLC22A15, SLC22A16, SLC22A23, SLC22A5, SLC23A2, SLC24A4, SLC25A23, SLC25A25, SLC25A29, SLC25A30, SLC25A37, SLC25A42, SLC25A48, SLC26A6, SLC26A9, SLC27A3, SLC29A3, SLC2A1, SLC2A4RG, SLC2A8, SLC2A9, SLC30A4, SLC33A2, SLC35D4, SLC35E4, SLC36A1, SLC37A1, SLC37A3, SLC39A10, SLC39A13, SLC39A6, SLC3A2, SLC41A1, SLC41A2, SLC43A1, SLC44A1, SLC44A2, SLC46A1, SLC46A3, SLC47A1, SLC49A3, SLC4A11, SLC4A5, SLC50A1, SLC68A1, SLC7A5, SLC7A7, SLC9A5, SLC9A7, SLC9A9, SLC9D1, SLCO4A1, SLCO4C1, SLCO5A1, SLFN11, SLFN5, SLIT1, SLITRK4, SLX4, SLX9, SMAD1, SMAD3, SMAD6, SMAD9, SMAGP, SMARCD3, SMIM3, SMPD2, SMPD3, SMPDL3A, SMYD3, SNAI3, SNCA, SNED1, SNN, SNTB1, SNX10, SNX21, SNX25, SNX8, SOAT1, SOBP, SOD2, SORL1, SOWAHC, SOWAHD, SOX12, SOX13, SOX4, SOX8, SP100, SP110, SPAG5, SPATA20, SPATA6, SPATC1, SPATS2, SPHK1, SPICE1, SPIDR, SPINDOC, SPINT1, SPMIP4, SPN, SPNS3, SPOCK1, SPOCK2, SPON2, SPR, SPRED2, SPRY2, SPRYD7, SPSB1, SPTAN1, SPTBN1, SPTBN5, SPTLC2, SRA1, SREBF1, SRGAP1, SRGAP3, SRGN, SRXN1, SSH2, ST13, ST14, ST18, ST3GAL2, ST3GAL4, ST3GAL6, ST6GAL1, ST6GALNAC3, ST6GALNAC4, ST7, ST8SIA1, STAB1, STAC, STAC3, STAG3, STAP1, STARD13, STARD7, STARD9, STAT2, STEAP4, STING1, STIP1, STK32B, STK32C, STK36, STN1, STON1, STON2, STRBP, STS, STUM, STXBP1, STXBP4, SUCNR1, SUFU, SULF2, SULT1A1, SULT1A2, SULT1A3, SULT1A4, SULT1B1, SUOX, SUPT3H, SUV39H2, SV2B, SVBP, SVIL, SYDE2, SYNGR2, SYNJ2, SYNPO, SYP, SYPL1, SYT1, SYT17, TAF1A, TAF9B, TAGAP, TAGLN, TAL1, TAMM41, TANC2, TAPT1, TARP, TASL, TAX1BP3, TBC1D10A, TBC1D10C, TBC1D13, TBC1D14, TBC1D15, TBC1D2, TBC1D24, TBC1D30, TBC1D8, TBC1D8B, TBC1D9, TBCEL, TBKBP1, TBL1X, TBX19, TBXA2R, TBXAS1, TCAF2, TCEAL9, TCF19, TCF7L2, TCN2, TEC, TEDC1, TEF, TEKTIP1, TENT4B, TENT5A, TERF2, TESC, TESK2, TESMIN, TESPA1, TET2, TFAP2E, TFB1M, TFCP2L1, TGFB2, TGFBI, TGFBR1, THADA, THBS1, THBS3, THEM6, THNSL1, THRA, THRB, TIAM2, TICAM2, TIE1, TIFA, TIGAR, TIGD1, TIMELESS, TIMP1, TIPE3, TJP1, TJP2, TKT, TLCD2, TLDC2, TLE1, TLN2, TLR1, TLR2, TLR4, TLR5, TLR7, TLR8, TMC6, TMCC2, TMCC3, TMEM102, TMEM117, TMEM120B, TMEM130, TMEM131L, TMEM139, TMEM150B, TMEM150C, TMEM154, TMEM170B, TMEM176B, TMEM183A, TMEM185A, TMEM200A, TMEM205, TMEM208, TMEM217, TMEM220, TMEM231, TMEM255A, TMEM255B, TMEM263, TMEM266, TMEM273, TMEM39B, TMEM43, TMEM44, TMEM50B, TMEM52B, TMEM53, TMEM70, TMEM80, TMEM8B, TMEM91, TMOD2, TMPO, TMPRSS13, TMSB10, TMT1A, TMTC2, TNF, TNFAIP2, TNFRSF10A, TNFRSF11A, TNFRSF11B, TNFRSF12A, TNFRSF25, TNFRSF8, TNFSF10, TNFSF12, TNFSF12-TNFSF13, TNFSF13, TNFSF15, TNFSF8, TNIK, TNNI2, TNNT1, TOB1, TOMM34, TOP2A, TOP6BL, TOX, TOX2, TP53BP2, TP53I11, TPBGL, TPD52, TPM1, TPM2, TPM4, TPRG1, TPRN, TRAF1, TRAF2, TRAF3IP3, TRAF4, TRAF5, TRAFD1, TRAP1, TREM1, TREM2, TREML2, TRIB1, TRIB2, TRIM2, TRIM22, TRIM25, TRIM32, TRIM36, TRIM44, TRIM58, TRIM6, TRIM9, TRIP10, TRMT10B, TRMT9B, TRPM2, TRPS1, TRPV1, TRPV2, TRPV4, TSC22D3, TSHZ3, TSKU, TSLIG3A, TSPAN17, TSPAN33, TTBK2, TTC27, TTC39B, TTC39C, TTC7B, TTC8, TTC9, TTL, TTLL4, TTYH2, TUBA1A, TUBA1C, TUBA8, TUBB1, TUBB2A, TUBB3, TUBB6, TUBE1, TVP23A, TXN, TXNDC16, TXNRD2, TYMP, UBALD1, UBD, UBE2C, UBE2D1, UBE2F, UBE2Z, UBL3, UBTD1, UBTD2, UBXN11, UCKL1, UCP2, UGGT2, UHRF1, ULK2, UNC13A, UNC5A, USP18, USP27X, USP46, USP53, UTP20, VAC14, VAMP4, VANGL1, VASH1, VAV2, VAV3, VCAN, VCL, VEGFA, VILL, VIM, VIPR1, VNN1, VNN2, VOPP1, VPS53, VPS54, VSIG10L, VSIG4, VSIR, VTN, VWA5A, VWCE, VXN, WARS1, WAS, WASF1, WDFY4, WDR17, WDR47, WDR76, WDR91, WFS1, WLS, WNT5A, WNT5B, WWC2, WWC3, WWP1, XAF1, XPNPEP2, XPO6, XXYLT1, XYLT1, YIPF4, YPEL2, YPEL3, YPEL4, YPEL5, ZBTB10, ZBTB12, ZBTB38, ZBTB7C, ZBTB8A, ZC2HC1A, ZC3H12C, ZC3H8, ZC3HAV1L, ZC4H2, ZCCHC24, ZDHHC1, ZDHHC14, ZDHHC18, ZDHHC2, ZDHHC9, ZEB1, ZFP36, ZFP36L2, ZFP69, ZFYVE28, ZGRF1, ZMAT5, ZMYM6, ZMYND15, ZNF124, ZNF185, ZNF189, ZNF22, ZNF300, ZNF333, ZNF33B, ZNF354C, ZNF366, ZNF382, ZNF395, ZNF414, ZNF438, ZNF449, ZNF467, ZNF469, ZNF480, ZNF484, ZNF503, ZNF525, ZNF530, ZNF532, ZNF582, ZNF618, ZNF620, ZNF628, ZNF641, ZNF658, ZNF697, ZNF70, ZNF704, ZNF768, ZNF782, ZNF784, ZNF827, ZNF846, ZNF880, ZNRF2, ZSCAN25, ZSWIM7

Column: mmc7.xlsx-A_Fig_6B_C-Gene_Symbol
Caption: and ranked based on absolute expression (Figures 6A and 6B, red: upregulated, blue: downregulated; **Table S6**)  Table S6. related to Figure 6 and S6. Mean Expression and Fold Changes of Genes Indicated by the Silencing of NCOR2
Genes (26): DAXX, DRAP1, FHL2, FOXD2, FOXK1, FOXQ1, HDAC3, IRF3, LPP, MED24, MED6, MSC, NCOR2, PRDM1, PURB, RUNX1, SMARCAL1, SNAPC4, SOX8, SUPT16H, SUV39H1, TBX19, TCEA2, TRIM28, VDR, ZSCAN21
